Paper: PMC8409770
Gene lists read by software from the paper's tables and supplementary files (Rummagene). Names were converted to human gene symbols, whatever the organism studied; row order is not kept.

Column: dmso-14-3753.nxml--Human_Gene
Caption: thorough analysis of the fidelity between mouse and human obesity genes. As shown in **Table 9**  Shared Mouse Phenotypes for 18 Established Human Monogenic Obesity GenesHumanADCY3BDNFCARTPTCEP19CPEKSR2LEPLEPRMC3RMC4RMRAP2NCOA1NTRK2PCSK1POMCSH2B1SIM1TUB
Genes (18): MC4R POMC KSR2 LEP MRAP2 NTRK2 CARTPT CPE SH2B1 SIM1 MC3R ADCY3 CEP19 BDNF NCOA1 PCSK1 TUB LEPR
